Paper: PMC3426751
Source: Rummagene, which extracts columns of genes from supplementary tables. Genes are given as human symbols even where the study used another organism, and not in the table's order.

Column: bjc2012314a.pdf-2-Unnamed_2
Genes (8): LYN FGR LCK FYN GAPDH SRC BLK HCK
